Paper: PMC2637408
Source: Rummagene, which extracts columns of genes from supplementary tables. Genes are given as human symbols even where the study used another organism, and not in the table's order.

Column: v1.xml-Table_2-Treatment
Genes (12): IL17A IL13 CXCL10 IL6 CXCL9 IL10 IL2 CALCA IL5 CCL2 IL4 VEGFA
